Gene lists read by software from the paper's tables and supplementary files (Rummagene). Names were converted to human gene symbols, whatever the organism studied; row order is not kept.

Genes (1951): AASS, AATF, ABAT, ABCA8, ABCF2, ABCG5, ABHD4, ABI2, ABI3BP, ABO, ABRACL, ABT1, ABTB3, ACKR3, ACOX2, ACSL4, ACSM1, ACSM3, ACTG2, ACTL6A, ACTR5, ADA2, ADAD1, ADAM18, ADAM32, ADAMTS12, ADAMTS16, ADAMTS17, ADAMTS5, ADAP1, ADARB1, ADCY5, ADCY9, ADGRG1, ADH5, ADHFE1, ADRA2A, AFAP1, AFF1, AFF4, AGA, AGER, AGO3, AGPAT4, AGTRAP, AHI1, AIDA, AIF1L, AIG1, AIP, AKAP12, AKAP9, AKR1B1, AKR1C1, AKT2, ALDH1A2, ALDH2, ALG13, ALKAL2, ALOX15, ALOX5, AMH, AMHR2, AMIGO2, AMOTL2, AMY2B, AMZ2, ANK2, ANKAR, ANKH, ANKRA2, ANKRD22, ANKRD24, ANKRD29, ANKRD36, ANKRD36B, ANKRD36C, ANKRD9, ANO10, ANO6, ANP32B, ANP32E, ANTXR1, ANXA4, ANXA7, AP2A2, AP4E1, AP4M1, AP5M1, APAF1, APBB1, APBB3, APOBEC2, APOBEC3C, APOBEC3F, APOBEC3G, APOL6, APPBP2, APPL2, ARGLU1, ARHGAP10, ARHGAP15, ARHGAP18, ARHGAP28, ARHGAP31, ARHGAP42, ARHGAP8, ARHGEF28, ARHGEF33, ARHGEF40, ARHGEF6, ARID1A, ARID1B, ARID5B, ARL4D, ARMC12, ARMCX2, ARMCX4, ARNT2, ARPIN, ARPP21, ARRDC3, ARSK, ART3, ASB13, ASB6, ASB8, ASH1L, ASPN, ASPRV1, ASS1, ATAD3C, ATAD5, ATF3, ATG2A, ATG7, ATM, ATOX1, ATP10B, ATP11A, ATP1A1, ATP2B2, ATP2B4, ATP5MF, ATP5PB, ATP6V0A4, ATP6V0E2, ATP6V1D, ATP6V1E1, ATP6V1F, ATP7B, ATP8B2, ATPSCKMT, ATRAID, ATXN7L3, AURKAIP1, AVEN, AVIL, AXL, B2M, B3GALT5, B3GNT7, BACE2, BAIAP2L1, BARX2, BBX, BCAR3, BCAS1, BCAS2, BCAT1, BCKDHB, BCL2, BCL2L2, BCL9, BCO2, BEND6, BEX1, BEX3, BEX4, BEX5, BICD1, BIK, BIN1, BIRC3, BIRC5, BMI1, BMP1, BMP6, BMPR2, BORCS5, BPNT2, BRDT, BRI3, BRIX1, BRMS1, BRPF3, BTC, BTG1, BTG2, BTN2A2, BTN3A1, BTN3A3, BUB1, BUB3, C11orf96, C13orf42, C14orf39, C14orf93, C17orf100, C19orf53, C1QTNF3, C1QTNF7, C1orf115, C1orf141, C1orf198, C22orf39, C2CD2, C5orf24, C5orf47, C6orf52, C6orf62, C8orf58, CA10, CA11, CABYR, CACHD1, CACNB3, CACYBP, CADM1, CALD1, CAMK2B, CAMK2D, CAMKK2, CAMSAP2, CAP2, CAPN2, CAPN8, CAPNS1, CAPS2, CARD16, CARD8, CARF, CARHSP1, CASKIN1, CASP4, CASP9, CASR, CAST, CATSPER2, CAV2, CAVIN1, CBX5, CBX6, CCDC117, CCDC124, CCDC125, CCDC141, CCDC144A, CCDC146, CCDC167, CCDC181, CCDC28B, CCDC57, CCDC59, CCDC68, CCDC69, CCDC73, CCDC80, CCDC86, CCND2, CCNG1, CCNI, CCNI2, CCNJL, CCNK, CCNL1, CCT5, CD22, CD276, CD44, CD63, CDC25A, CDC25C, CDC34, CDC42, CDCA7, CDCA7L, CDH13, CDK10, CDK11B, CDK14, CDK19, CDK7, CDX2, CEBPZOS, CELF5, CEMIP, CENATAC, CEP192, CEP55, CERK, CES2, CFAP44, CFAP70, CFAP91, CFH, CFHR1, CFI, CFLAR, CHAMP1, CHCHD5, CHD7, CHGB, CHL1, CHMP4C, CHP2, CHRAC1, CHRD, CHRM3, CHRNA3, CHST14, CHST2, CHST3, CHST8, CIITA, CKB, CKS2, CLDN1, CLDN10, CLDN18, CLEC2D, CLHC1, CLIC1, CLIC6, CLMB, CLN3, CLN5, CMBL, CMC1, CMTM6, CMTM7, CNN3, CNRIP1, CNTNAP2, CNTNAP4, COG7, COIL, COL14A1, COL24A1, COL4A1, COL4A2, COL4A4, COL5A2, COL6A1, COL7A1, COPS3, COPS7B, COPS8, COQ5, COX14, COX6A1, COX7A2L, COX8C, CPE, CPEB1, CPED1, CPNE4, CPNE8, CPSF4L, CRABP1, CRBN, CREB1, CREB3L2, CREB5, CREBZF, CREG2, CRELD1, CRLS1, CRTC3, CRYL1, CRYZ, CSAD, CSDC2, CSE1L, CSF1, CSF1R, CSNK1G1, CSTF1, CSTF2T, CTNNAL1, CTNNB1, CTNND1, CTPS2, CTRB1, CTRB2, CTSK, CTSL, CTSO, CUBN, CXCL10, CYB561, CYB561A3, CYBRD1, CYC1, CYP3A4, CYP3A5, CYRIA, CYYR1, D2HGDH, DAAM2, DAG1, DAND5, DAPK1, DAPK2, DBF4, DBH, DCAF10, DCLK1, DCTN1, DDAH2, DDIT3, DDR1, DDX17, DDX18, DDX25, DDX39B, DDX4, DDX49, DDX60, DDX60L, DEDD, DEGS2, DENND2A, DENND5B, DGKB, DGKH, DGLUCY, DHH, DHTKD1, DHX35, DIAPH2, DIAPH3, DIPK2A, DLGAP5, DLL3, DMD, DMTN, DNAAF9, DNAH17, DNAH7, DNAH9, DNAI4, DNAJA1, DNAJA2, DNAJB14, DNAJB4, DNAJB6, DNAJC15, DNM1L, DNTTIP2, DOC2A, DOC2B, DOCK10, DOCK5, DOCK9, DOK6, DOLK, DPF3, DPH7, DPPA3, DPY19L2, DPYD, DPYSL2, DPYSL3, DRAM2, DRC8, DRG1, DSE, DSG2, DSP, DSTYK, DTX3, DTX3L, DUSP22, DUSP23, DUSP26, DUSP6, DUXB, DYNC1LI1, DYNC2I2, DYSF, EBF1, EBP, ECE1, ECHDC2, ECM2, EDEM2, EDF1, EDNRB, EFEMP1, EFEMP2, EFHC1, EFHD2, EFNA3, EFNB2, EFS, EGFLAM, EGLN2, EGR1, EGR3, EHD2, EID1, EIF1B, EIF2AK2, EIF2B5, EIF4E2, EIF4EBP2, EIF4ENIF1, ELAPOR1, ELAVL2, ELF4, ELK1, ELOF1, EMC10, EMC6, EMP3, EMX2, ENDOD1, ENO2, ENTREP3, EPB41L3, EPCIP, EPDR1, EPHB1, EPHB4, EPM2AIP1, EPN3, EPRS1, EPSTI1, ERAP1, ERAP2, ERCC6L2, EREG, ERG28, ERI2, ESCO2, ETFBKMT, ETNK2, EVI2A, EXOC6, EXOSC9, EXPH5, EYA2, EYA4, EZHIP, F2, F5, FABP3, FADS2, FAM111A, FAM13C, FAM153A, FAM168A, FAM174C, FAM185A, FAM20A, FAM217A, FAM222B, FAM228A, FAM9C, FARSB, FAT1, FBN1, FBP1, FBXL12, FBXO25, FBXO31, FBXO32, FBXO33, FBXO4, FBXO46, FBXO6, FBXW9, FEM1B, FER, FGF12, FGF13, FGF14, FH, FHDC1, FHIT, FIG4, FIGLA, FIGN, FILIP1L, FIP1L1, FKBP10, FKBP5, FKBP7, FLOT1, FLRT2, FLRT3, FMO4, FNBP4, FNDC3A, FNDC5, FOS, FOSB, FOXL2, FOXL2NB, FOXP1, FOXR1, FRMD3, FRMD8, FRRS1L, FRY, FSBP, FSCN1, FSHR, FSIP2, FST, FSTL1, FTCD, FUBP3, FUS, FUT4, FUT9, FYCO1, FZD3, GABBR1, GABRA5, GABRG1, GADD45B, GADD45G, GADD45GIP1, GAL3ST4, GALK2, GALNT10, GAPDH, GARIN1A, GARIN5A, GAS1, GAS2, GASK1B, GATA4, GATA6, GATC, GATM, GBP1, GBP3, GBP4, GBP5, GBP7, GCAT, GCNT2, GCNT3, GCOM1, GDF3, GDF9, GDI1, GDI2, GDPD1, GDPD3, GET3, GFAP, GFRA3, GGH, GGT6, GHR, GINS2, GJA1, GJA3, GJA5, GKN2, GLCCI1, GLE1, GLI2, GLI3, GLIPR2, GLRB, GLRX, GLS, GLT8D1, GMNN, GNG2, GNG5, GNL2, GNRHR, GOLGA8A, GOLGA8B, GOLM2, GON7, GPATCH11, GPATCH2L, GPC4, GPKOW, GPM6B, GPR158, GPR183, GPR22, GPR27, GPR61, GPRASP1, GPRASP2, GPRC5C, GPRIN3, GPSM1, GPX1, GPX7, GPX8, GRAMD2B, GRB14, GREM1, GRIK1, GRK5, GRXCR1, GSDMD, GSDME, GSPT2, GSTA4, GTF2IRD2, GTSF1, GUCY1A1, GUCY1A2, GYG1, H2AC6, H2BC12, H2BC18, H2BC21, H2BC4, H4C9, HABP2, HACD3, HAUS4, HCCS, HDAC9, HDX, HECA, HECTD4, HECW2, HELZ2, HEMK2, HERC2, HERC4, HES1, HES4, HEY2, HEYL, HIKESHI, HIPK1, HIVEP2, HK1, HLA-A, HLA-B, HLA-C, HLA-DOA, HLA-E, HLTF, HMGA1, HMGA2, HMGB3, HMGCS1, HMGN1, HMGN3, HNMT, HNRNPA0, HNRNPA1, HNRNPA2B1, HNRNPH1, HNRNPR, HOMEZ, HOXA10, HOXB7, HOXD3, HP1BP3, HPRT1, HS2ST1, HS3ST1, HS3ST3B1, HS6ST1, HSBP1L1, HSD17B1, HSD17B12, HSP90AA1, HSPA4, HSPA4L, HSPA9, HSPB1, HSPG2, HTRA1, HTT, ICE1, IDNK, IDS, IFI27L2, IFI44, IFI44L, IFI6, IFIT1, IFIT2, IFIT3, IFIT5, IFITM2, IFITM3, IFNLR1, IFT57, IFT74, IGF2BP3, IGFBP7, IGSF10, IGSF11, IK, IKBKB, IL10RB, IL11RA, IL17RB, IL1RAPL2, IL34, IL4I1, IL6R, IMMT, IMPA1, INHBB, INIP, INPP4B, INTS6L, INTS7, INVS, IPO7, IRF1, IRF2BP2, IRF4, IRGQ, IRS1, ISL1, ITFG2, ITGA10, ITGA2, ITGA4, ITGB1, ITGB2, ITGB4, ITGB8, ITIH1, ITM2B, ITPA, ITPKB, ITPR2, IVNS1ABP, JCAD, JUN, JUNB, JUND, KANSL1L, KAT6A, KAT6B, KAT7, KATNAL2, KATNBL1, KCNA5, KCND1, KCNE3, KCNJ13, KCNK1, KCNK5, KCNK9, KCNT2, KCTD12, KDF1, KDM4A, KDM8, KDSR, KHDC1, KHDRBS1, KHDRBS3, KIF11, KIF13A, KIF18A, KIF1A, KIF21A, KIF22, KIF2A, KIF2C, KIT, KITLG, KIZ, KL, KLF13, KLF2, KLF8, KLHDC1, KLHDC8A, KLHDC8B, KLHL13, KLHL24, KLHL29, KLHL4, KLHL42, KLHL9, KLRC4-KLRK1, KLRK1, KMT2A, KNL1, KPNA2, KPNA7, KRR1, KRT19, KRT36, L3MBTL4, LACTB, LACTB2, LAD1, LAMA1, LAMB1, LAMB2, LAMC1, LAMTOR4, LAMTOR5, LAPTM4A, LARP4B, LASP1NB, LAYN, LCN12, LCNL1, LDHAL6A, LDHB, LDLR, LDLRAD4, LENG8, LETMD1, LGALS3BP, LGR4, LHFPL6, LHX8, LIMCH1, LIPH, LMAN1, LMAN2, LMBR1, LMO7, LNX2, LONP1, LOXL2, LOXL4, LPAR6, LPL, LPP, LRBA, LRP10, LRP1B, LRP2BP, LRP4, LRRC34, LRRC37B, LRRC39, LRRC55, LRRC59, LRRC63, LRRC75B, LRRN2, LTBP1, LUC7L3, LYG1, LZTR1, LZTS1, MAD2L1, MAD2L2, MAEL, MAF, MAFB, MAGEB2, MAGED1, MAGED2, MAGEF1, MAGEH1, MAGEL2, MAGOHB, MAL2, MAML1, MAMLD1, MAN2B2, MAP3K1, MAP3K13, MAP3K5, MAP3K7, MAP7D2, MAP7D3, MAPK6, MAPKAPK3, MAPKAPK5, MAPRE2, MARCHF11, MARCKS, MARCKSL1, MARVELD1, MAT2B, MATCAP2, MBD6, MBNL3, MBTPS1, MCEE, MCF2L, MCFD2, MCM3, MCTP1, MED12L, MED16, MED25, MEF2A, MEGF11, MEGF6, MEIOB, MEMO1, METTL15, MEX3A, MEX3B, MFGE8, MFN1, MGARP, MGRN1, MGST3, MICALL2, MICU3, MIGA2, MINAR1, MIS12, MIS18BP1, MIX23, MIXL1, MKRN1, MKX, MLLT11, MLLT6, MLXIP, MMGT1, MMP11, MMP16, MMS22L, MOBP, MON1A, MORC4, MORN4, MRAS, MRC2, MRPL20, MRPL37, MRPL55, MRPS15, MSANTD2, MSI2, MSL3, MSMO1, MSRB3, MT1E, MT2A, MTCL1, MTCL2, MTHFD1, MTUS1, MUC19, MYBL2, MYC, MYCN, MYL9, MYLK3, MYO10, MYO15B, MYO18A, MYO1H, MYO7B, MYOM3, MZF1, N4BP2L1, NAB2, NAP1L4, NAPG, NARF, NAV1, NBDY, NBPF12, NBR1, NCAPH, NDE1, NDP, NDRG4, NDUFA2, NDUFB7, NDUFS7, NEDD9, NEK1, NFATC1, NFE2L1, NFE2L2, NFIC, NFKBIE, NGRN, NHERF1, NHLRC2, NHP2, NHSL3, NINL, NKIRAS1, NLK, NLRC5, NLRP11, NLRP5, NMRK2, NNT, NOB1, NOBOX, NOD2, NOL10, NOL12, NONO, NOP56, NOPCHAP1, NOTCH2, NPAT, NPDC1, NPEPL1, NRBP2, NRDE2, NREP, NRIP1, NRIP3, NRXN3, NSFL1C, NSUN5, NTN1, NTRK3, NUDT1, NUDT13, NUFIP2, NUP210L, NUP42, NUP62, NUP93, NXT2, OAS2, OBSL1, OGA, OLFML1, OOSP2, OPN3, OR6Q1, ORAI3, ORMDL1, OSGIN1, OSGIN2, OTUB1, OTUD6B, OVGP1, OXT, P2RX1, P2RX7, P2RY2, P3H1, P4HA1, PAAF1, PABPN1, PADI6, PAG1, PAIP1, PAIP2B, PAK3, PAK4, PAPSS2, PARD3B, PARD6G, PARM1, PARN, PARP11, PARP14, PARP9, PBLD, PBX2, PCCB, PCDH15, PCED1B, PCP4, PCYT1B, PDCD5, PDE4D, PDE7B, PDE8A, PDE9A, PDGFC, PDGFRL, PDK4, PDLIM1, PDPK1, PDZD9, PDZRN3, PEA15, PEBP4, PEG3, PEX11A, PEX11B, PEX5L, PFDN2, PFKM, PFKP, PFN1, PGAP4, PGBD4, PGRMC1, PHACTR2, PHF11, PHKB, PHLDA1, PHYHIPL, PIAS1, PIBF1, PIGU, PIP4K2A, PIP4K2B, PIP4K2C, PIP5KL1, PIPOX, PITRM1, PKD1L3, PKIA, PLA2G12A, PLAAT3, PLAAT4, PLCXD2, PLD1, PLEKHA2, PLEKHA4, PLEKHA6, PLEKHG2, PLEKHG4B, PLEKHH1, PLEKHH2, PLGRKT, PLLP, PLOD2, PLP2, PLPP5, PLPPR1, PLS3, PLSCR1, PLXDC2, PLXNA2, PNRC1, POGK, POGLUT3, POLE3, POLE4, POLI, POLR2A, POLR2E, POLR2J, POLR2L, POLR2M, POLR3E, PON2, PORCN, PPP1R12B, PPP1R13L, PPP1R1A, PPP1R26, PPP1R3A, PPP1R7, PPP1R9A, PPP2R1A, PPP2R3C, PPP2R5D, PPP4R1, PPT1, PQBP1, PRDM11, PRDM2, PRDM5, PRDX5, PRDX6, PRH1, PRKACB, PRKAG2, PRKAR2B, PRKD1, PRKD2, PRMT6, PRMT8, PROCR, PROSER1, PRPF18, PRPF40B, PRPF6, PRR15, PRR3, PRRG2, PRRT1, PRRX1, PRSS23, PRTFDC1, PSMB7, PSMC5, PSMD10, PSMD14, PSME2, PSMG1, PSMG2, PSMG4, PTAR1, PTCH1, PTGDS, PTGER2, PTGR3, PTMS, PTOV1, PTPN11, PTPRZ1, PTTG1, PUM1, PURA, PURB, PUS1, PUS7L, PXMP4, PYCARD, PYROXD2, QPRT, QTMAN, RAB13, RAB27B, RAB3B, RAB9B, RABAC1, RABGAP1L, RABIF, RAD18, RAD51D, RAD9A, RAMP1, RANBP3L, RANBP6, RAP2B, RAPGEF3, RASGRF2, RASL12, RASSF5, RASSF6, RB1, RBAK, RBBP8, RBFOX2, RBM24, RBM46, RBM6, RBMS1, RBP1, RBPMS2, RCN1, RDH11, REC114, REEP2, RELL1, REPIN1, REST, REXO2, RFC3, RFLNB, RFX4, RFX5, RGCC, RGN, RGP1, RGS17, RGS2, RGS8, RHBDD1, RHBDD3, RHBG, RHOBTB1, RHOBTB3, RHOT2, RHOU, RHOXF1, RHPN1, RIMKLA, RIMKLB, RIMS4, RIN2, RIPK1, RIPOR1, RNASE1, RNASEL, RNF114, RNF150, RNF167, RNF17, RNF187, RNF217, RNF4, RNF5, ROPN1L, RPA1, RPL21, RPL22, RPL23, RPL27, RPL27A, RPL34, RPL36, RPL39, RPL39L, RPL41, RPL6, RPRM, RPS12, RPS15A, RPS17, RPS25, RPS27, RPS29, RPS3A, RPS6KB2, RSPH4A, RSRP1, RSU1, RTF2, RTL6, RTL8C, RTN4R, RTP1, RUFY1, RWDD2B, RXYLT1, S100A13, S100A16, S100B, S1PR1, SAMD9L, SANBR, SAP130, SAP18, SASS6, SAT2, SBDS, SBNO1, SCAF11, SCAMP2, SCAND3, SCD, SCD5, SCG5, SCGB3A2, SCGN, SCN3B, SCYL3, SDC2, SDC4, SDHD, SEC14L1, SEC22A, SECTM1, SELENOH, SELENOW, SELL, SEM1, SEMA4C, SEMA6D, SEPHS1, SEPTIN2, SERBP1, SERINC1, SERINC5, SERPINE2, SERPINH1, SETD1A, SETD3, SETD7, SFPQ, SFRP4, SGF29, SGO1, SGPL1, SH3BGRL, SH3BP4, SH3D19, SH3GL2, SH3PXD2A, SHCBP1, SHD, SHFL, SHPRH, SIGLEC11, SIGLEC16, SIRPA, SKA1, SKA2, SKA3, SKIC3, SKP2, SLC12A5, SLC14A2, SLC15A3, SLC16A1, SLC16A4, SLC16A5, SLC16A6, SLC16A7, SLC16A9, SLC22A17, SLC22A4, SLC22A5, SLC25A24, SLC25A38, SLC25A45, SLC25A5, SLC27A6, SLC28A2, SLC29A4, SLC2A10, SLC2A11, SLC2A14, SLC2A4RG, SLC30A3, SLC35E1, SLC36A4, SLC38A1, SLC38A2, SLC38A4, SLC38A8, SLC39A4, SLC39A8, SLC41A1, SLC44A1, SLC44A2, SLC46A3, SLC4A1AP, SLC60A2, SLC6A11, SLC7A1, SLC8A1, SLC9C2, SLF2, SLFN13, SLIT3, SLU7, SLX9, SMAD3, SMAD5, SMAD9, SMAP2, SMARCA1, SMARCAD1, SMARCD3, SMCR8, SMIM10L1, SMIM15, SMO, SMOC1, SMS, SNAI3, SNAP25, SNAPC2, SNCA, SNRPN, SNX33, SOCS5, SOD1, SOHLH1, SOHLH2, SORD, SORL1, SOWAHC, SOX12, SOX4, SP100, SPAG17, SPATA13, SPATA7, SPC25, SPDL1, SPG7, SPHK2, SPINK2, SPMIP2, SPOCK3, SPON1, SPTLC3, SREK1, SRPX, SRRM1, SRSF10, SRSF11, SRSF12, SRSF4, SSB, SSRP1, SSTR3, ST13, ST14, ST6GALNAC3, STAC2, STAG2, STAG3, STARD13, STAT6, STAU1, STEAP2, STK17B, STK31, STK32B, STK32C, STK40, STMN1, STMN3, STON1, STON2, STRADA, STRIP1, STT3A, STX8, STXBP6, SUFU, SUGT1, SULF2, SULT1C4, SULT2B1, SURF2, SUSD3, SUSD6, SVIL, SVIP, SYCP2L, SYCP3, SYDE2, SYNDIG1, SYNE1, SYNGR1, SYNGR3, SYNJ2BP, SYNPO2, SYSRN, SYTL4, TACC3, TADA1, TAF4B, TAF5L, TAF7, TAF7L, TAF9B, TAGAP, TANGO6, TAPBP, TAS2R14, TAS2R30, TAS2R31, TAS2R4, TATDN1, TBC1D1, TBC1D2, TBC1D30, TBCA, TBCK, TBL2, TBPL2, TCEA3, TCEAL1, TCEAL2, TCEAL3, TCEAL6, TCEAL7, TCEAL8, TCEAL9, TCF7L2, TDRD1, TDRD12, TDRD5, TDRD6, TDRKH, TEDC2, TENM4, TENT5B, TESMIN, TET1, TEX15, TEX30, TFAP2C, THAP2, THRB, THSD4, THYN1, TIA1, TIAL1, TIGD3, TIMM17B, TIMM23, TIMP2, TIMP3, TINAGL1, TJP3, TKTL1, TLE2, TLE5, TLE6, TM4SF1, TM7SF2, TM9SF1, TMC5, TMED10, TMEFF2, TMEM106A, TMEM107, TMEM120A, TMEM144, TMEM14B, TMEM163, TMEM176A, TMEM176B, TMEM186, TMEM225, TMEM243, TMEM45A, TMEM98, TMLHE, TMSB10, TMSB4X, TMTC1, TMTC3, TNFRSF21, TNFSF4, TNIK, TNNI3, TNS1, TNS3, TOGARAM1, TOMM34, TOP2B, TOR1AIP1, TOX4, TP63, TPI1, TPM4, TPO, TPP1, TRA2A, TRABD2A, TRAPPC2L, TRDMT1, TRERF1, TRIB2, TRIM14, TRIM22, TRIM38, TRIM4, TRIM50, TRIM56, TRIM9, TRIP6, TRIQK, TRIT1, TRMT112, TRMT1L, TRPC1, TRPC3, TRPV2, TSEN15, TSHZ1, TSPAN13, TSPAN31, TSTD1, TTC1, TTC17, TTC23, TTC28, TTC3, TTC7A, TTC8, TTC9C, TTI1, TTK, TTL, TTLL3, TUBA1A, TUBA1C, TUBA4A, TUBB, TUBB8B, TUG1, TUT4, TVP23A, TVP23C, TWSG1, TXN2, TXNL4B, UBAP2L, UBB, UBE2B, UBE2D3, UBE2E2, UBL5, UBQLN2, UBXN11, UBXN8, UCHL1, UCHL5, UFSP2, UGT3A2, ULK4, UNC13C, UNC80, UPB1, UQCC1, UQCRB, UQCRC1, USP37, USP6, UTRN, UXT, VASH1, VASH2, VASN, VEGFA, VEZF1, VILL, VIM, VIT, VKORC1, VPS35L, VPS72, VRK1, VRTN, VSIG10, VSTM4, VWA5A, VWC2, WARS1, WASF1, WASF3, WDR35, WDR6, WDR76, WDR90, WFDC2, WIPF1, WIPF3, WNT3, WNT6, WSB1, WT1, WWOX, WWTR1, XAF1, XKR8, XPOT, XRCC5, YAP1, YEATS2, YPEL5, YY1, ZBED11, ZBTB20, ZBTB33, ZBTB4, ZBTB8A, ZC3H15, ZC3H4, ZC3H7B, ZC3HAV1, ZCCHC14, ZCCHC2, ZCCHC3, ZDHHC21, ZDHHC3, ZEB2, ZFAND2A, ZFP3, ZFP36L1, ZFTA, ZFX, ZIK1, ZKSCAN7, ZMIZ1, ZMYM3, ZMYND19, ZNF143, ZNF146, ZNF148, ZNF154, ZNF160, ZNF175, ZNF197, ZNF215, ZNF254, ZNF260, ZNF273, ZNF275, ZNF280C, ZNF286A, ZNF300, ZNF302, ZNF32, ZNF320, ZNF326, ZNF37A, ZNF385D, ZNF420, ZNF429, ZNF431, ZNF436, ZNF442, ZNF45, ZNF469, ZNF493, ZNF506, ZNF511, ZNF512, ZNF517, ZNF519, ZNF521, ZNF534, ZNF541, ZNF563, ZNF568, ZNF572, ZNF573, ZNF583, ZNF587, ZNF594, ZNF605, ZNF606, ZNF621, ZNF624, ZNF630, ZNF649, ZNF66, ZNF660, ZNF680, ZNF689, ZNF69, ZNF708, ZNF737, ZNF75A, ZNF75D, ZNF763, ZNF780B, ZNF786, ZNF789, ZNF790, ZNF793, ZNF8, ZNF800, ZNF83, ZNF844, ZNF891, ZSCAN32, ZSWIM5
Column: 41467_2024_51185_MOESM4_ESM.xlsx-SU_Data_4-Unnamed_45; 41467_2024_51185_MOESM6_ESM.xlsx-Figure_3B-Unnamed_45; 41467_2024_51185_MOESM6_ESM.xlsx-SU_4C-child_primordial_vs_secondary_full_set

Genes (271): A1CF, ABI2, ABRACL, ACP3, ADAM22, ADAMTS15, AGER, ALDH16A1, AMPD2, ANKRD55, AP2A2, AQP11, ARHGAP45, ARHGEF10L, ARHGEF2, ARHGEF28, ARX, ATP6V0A4, AVEN, BCAT1, BPIFB4, BPNT2, C11orf65, C17orf75, C1orf226, CA10, CALCOCO2, CCDC102A, CCDC192, CCDC28B, CCDC59, CDCA7L, CFAP44, CHML, CHMP2A, CHMP4C, CHRM3, CLEC12B, COL14A1, COL2A1, COL4A1, COL4A2, COMMD9, CORO2A, COTL1, COX17, CPN1, CTSH, CUL9, CYP4F2, CYTIP, CYYR1, DAB2, DBH, DCSTAMP, DDX49, DOC2A, DOCK9, DRG1, DYNLRB2, EDNRB, EGF, ELAPOR1, ERG28, EYA2, F2, FBXW4, FCGR2B, FGF16, FGFBP2, FIGLA, FIGN, FIRRM, FLRT3, FMO1, FNDC3B, FOXI1, FOXR1, FSHR, FUT9, GABRG1, GCOM1, GIMAP4, GKN2, GLIS2, GLYATL2, GNRHR, GPANK1, GPR107, GPR146, GPR62, GPRC5D, GSTA1, GXYLT1, HCK, HDHD3, HERC2, HIF3A, HOXA6, HTR3E, IARS1, IFIT5, IK, IL1A, INSYN2B, IQCM, IQSEC3, IRAK4, ITGA7, ITPKC, JCAD, KCNH7, KCNK9, KCTD6, KDM6A, KGD4, KITLG, KLHL4, KLHL42, KMT2A, KRT15, KRT35, KRTAP5-7, KRTAP5-9, LCMT2, LENG1, LIMCH1, LINGO4, LOXL4, LRRC37B, LRRN2, LYN, LYSMD4, MAGEC3, MARCHF9, MATCAP2, MITD1, MMP11, MNS1, MOBP, MON1B, MORC1, MPPED2, MRPL20, MRPS15, MRPS31, MSH6, MYBPHL, MYH2, NDC1, NEIL1, NELFE, NGFR, NMNAT2, NPY, NSDHL, OGN, OOSP4B, OPHN1, OR1A2, OR4K5, OR8D2, PARP11, PCMT1, PDLIM3, PFDN2, PKP2, PLEKHG2, PLEKHG6, PLXNA2, POLR2I, POLR2J, PRELP, PROK2, PRRT1, PRSS35, PSMG1, PUS1, PUS7L, RANBP3L, RBMXL3, RELCH, REST, RNF114, RNF43, RORA, RSRC1, SAR1B, SEMA3B, SEMA6D, SERINC2, SERPINE2, SERPING1, SETD5, SHD, SIRAL1, SIX2, SKAP1, SLC16A1, SLC16A13, SLC18A2, SLC25A5, SLC38A10, SLC39A4, SLC39A8, SLC6A14, SLC9A4, SLMAP, SMC6, SOX11, SOX4, SPARCL1, SPATA12, SPATA18, SPC25, SPINT3, SPMIP2, SPOCK3, STK36, STMN1, SVOP, SYCP3, SYNDIG1, SYNGR4, TAGAP, TAL1, TBC1D19, TBC1D25, TEX2, TIPE2, TKTL1, TMEM102, TMEM225, TMEM267, TMEM45A, TNFAIP2, TOP3A, TP53I3, TPD52L3, TRIM65, TRRAP, TSKS, TTC34, UBA52, UBB, UBE2E2, ULBP2, UNC13C, USP26, VKORC1, WDR45, WIF1, WNT9B, WSB1, XKR7, YPEL2, ZBTB10, ZBTB2, ZFAND2A, ZFP57, ZNF117, ZNF135, ZNF160, ZNF415, ZNF606, ZNF611, ZNF658, ZNF66, ZNF737, ZNF782, ZNF843
Column: 41467_2024_51185_MOESM4_ESM.xlsx-SU_Data_4-Unnamed_54; 41467_2024_51185_MOESM6_ESM.xlsx-Figure_3B-Unnamed_54; 41467_2024_51185_MOESM6_ESM.xlsx-SU_4C-adult_intermediate_vs_primary_full_set

Paper: PMC11339373 (part 3 of 11)
